Paper: PMC8716718
Gene lists read by software from the paper's tables and supplementary files (Rummagene). Names were converted to human gene symbols, whatever the organism studied; row order is not kept.

Column: fimmu-12-786828.nxml--Antibody
Caption: cell, and NK cell populations identified using the conjugated monoclonal antibodies (mAbs) detailed in **Table 3**  Monoclonal antibody (mAb) panel for B and T cell phenotypingCD8CD19CD28CD56CD3CD45RACD14CD27CD45CD4
Genes (8): CD8A CD27 CD14 CD28 CD19 CD4 PTPRC NCAM1
